Gene lists read by software from the paper's tables and supplementary files (Rummagene). Names were converted to human gene symbols, whatever the organism studied; row order is not kept.

Genes (8): HBA1, HBA2, HBB, HBD, HBG1, HBG2, HBM, HBQ1
Column: mvae008.nxml-Table_2-Unnamed_0

Paper: PMC11756699
